Gene lists read by software from the paper's tables and supplementary files (Rummagene). Names were converted to human gene symbols, whatever the organism studied; row order is not kept.

Genes (494): ABCC3 ABLIM3 ABTB2 ACAT2 ACE2 ACOXL ACSS1 ACTA1 ACTA2 ADAM12 ADAMTS14 ADAMTS16 ADGRG1 ADRA2A ADRB1 AEBP1 AFF3 AKR1C1 ALKAL2 ALOX5 ALPK2 AMIGO2 ANG ANGPT2 ANKRD18A APBA1 AQP2 AR ARG2 ARHGAP10 ARHGAP20 ARHGAP6 ARHGEF4 ARL10 ARMCX2 ARSK ASAP2 ATF7IP2 ATP2B4 B4GALT5 BDNF BEND5 BEX1 BICD1 BMPER BNIP3 BUB1 C18orf54 C2CD4B C7 CACNA1C CACNA1H CACNA2D1 CADM1 CALB2 CAMK2B CBLB CBLN1 CCDC184 CCDC3 CCN4 CCN5 CD200 CD24 CDH11 CDH12 CDK2AP1 CEACAM21 CFAP20DC CHGA CHGB CHL1 CHRDL2 CHST1 CIB4 CILP CLCN6 CLDN3 CLIC6 CLIP3 CLMP CLSTN2 CLU CNN1 CNTN3 COL13A1 COL1A1 COL21A1 COL4A4 COL6A1 COL6A2 COL6A3 COLQ CORO1C CORO2A CPNE7 CRACR2A CRADD CRH CRHBP CRTAC1 CRY1 CRYAB CTSK CXCL6 CYP19A1 DAAM1 DACT1 DAG1 DAPL1 DCBLD1 DCBLD2 DCHS1 DCLK1 DCTN4 DDIT4 DHH DIAPH3 DIRAS3 DISP1 DLG5 DLX5 DNER DNM3 DOK5 DPY19L4 DUOX1 DUOX2 DUOXA1 DUOXA2 E2F7 EBF4 EDIL3 ELL2 ENDOD1 ENO2 ENTREP2 EPB41L4A EPHB1 EPYC ERC1 EXT1 F2RL1 F3 FABP3 FAM110B FAM110C FAM161A FAM162A FBLN5 FBXL20 FBXO32 FGF11 FHOD3 FLRT3 FN1 FOXG1 FRMD5 FRMPD1 FRRS1 FSCN1 FSTL3 FSTL4 FZD3 FZD7 GABBR2 GABRA5 GAL GAP43 GCG GDF11 GEM GFPT2 GJA1 GJA4 GJA5 GLDN GLIPR1 GMNN GNG4 GPAT4 GPC1 GPC4 GPC6 GPM6B GPR158 GPRASP1 GPRC5B GPT2 GPX8 GREM1 GRIK2 GRIK3 GRIN2A GSTA3 GSTM1 GSTM3 H1-1 HAPLN1 HAS2 HERC5 HHIP HILPDA HIVEP3 HMCN1 HMGCR HMGCS1 HOXC9 HOXD10 HPCAL4 HPS3 HS3ST3A1 HSPA12A HTR7 HTRA1 HTRA3 IGDCC4 IGFBP5 IGFBP7 IHH IL11 IL1R1 IL7R INHBA INSIG1 ISM1 ITGA1 ITGA2 ITGB3 ITM2A KCND2 KCNG1 KCNH2 KCNJ8 KCNK3 KDM6A KIAA1210 KIF1A KIF26A KIF5C KLF12 KLHDC8A KLHL24 KLK1 KRTAP13-1 LAPTM4B LAYN LDLR LEFTY2 LGALS1 LGR4 LIMD1 LIMS2 LINGO2 LIPG LMO1 LOXL2 LRAT LRIG3 LRRC38 LTBP1 LUM LXN MAGED2 MAGEL2 MAGI3 MAML2 MAOB MAP1A MAP1LC3A MAPK4 MCAM MDFI MEX3B MLLT11 MMP16 MNMIP1 MRC2 MT1E MT1F MT1M MT2A MT3 MTMR2 MTSS1 MVD MXRA5 MYL9 MYO1D MYRIP NACAD NAP1L3 NAP1L5 NCS1 NDP NEDD4 NFATC4 NHSL3 NLGN4X NNMT NOS2 NPC1 NPFF NPTX1 NPTX2 NPY1R NPY5R NRIP3 NT5DC2 NT5DC3 NUDT10 P3H2 P4HA2 PAMR1 PAPPA PARM1 PARP11 PCDH19 PCDHB14 PCK1 PCNT PCYT1B PDE5A PDGFA PDGFC PDK3 PDLIM3 PDLIM4 PDLIM7 PDPN PDZD2 PEG10 PEMT PGR PHKA2 PITX2 PLA2G5 PLCXD3 PLEKHH1 PLOD2 PLSCR4 PLXDC2 PNCK PNMT POPDC2 PPFIA4 PPP1R12B PPP1R14A PPP1R14C PPP1R3C PPP4R4 PRB3 PRB4 PRDM15 PRICKLE1 PRICKLE2 PRKCA PRKCI PSD3 PSME4 PTCHD1 PTGFR PTGIS PTHLH PTPRH PWWP3B PXDN RAB33A RAB6B RAI14 RASD1 RCN3 RDX REPS1 RGS4 RGS5 RHOBTB3 RHPN2 RIMS4 RNF144A RNF145 RNF182 RNF43 RORB RPS6KA6 RRAD RRS1 RYR2 SCG2 SCN9A SEMA3A SEMA3B SEMA5B SEMA6A SEMA7A SERPINA3 SERPINA5 SERPINH1 SFRP4 SH3RF1 SHCBP1 SHE SIGLEC11 SLC15A1 SLC1A3 SLC25A18 SLC28A3 SLC35F2 SLC44A3 SLC44A5 SLC46A2 SLC6A8 SLC7A1 SLC7A11 SLCO2A1 SLIT2 SMAD6 SMAD7 SMOC2 SNTB1 SNTG2 SNX30 SOCS1 SOCS2 SORD SORT1 SOX9 SPARCL1 SPATS2 SPOCD1 SQLE SRPX ST6GAL2 STAC STC2 STXBP5L SUSD4 SYN1 SYNDIG1 SYT11 TAC3 TANC2 TCEAL2 TCEAL7 TCF21 TDRD10 TES TGFB1I1 THBS1 TIMP3 TLCD3A TMEM130 TMEM132C TMEM163 TMEM176A TMEM229B TMEM263 TMEM45A TMT1B TNC TNFRSF10D TNFSF4 TNNI3 TNNT1 TOX2 TPM2 TRIO TRO TRPC1 TSHZ2 TSPAN7 TTYH1 TUBB2B TUBB3 TYMS UAP1L1 UBASH3B ULBP1 ULBP3 USP11 VASN VCAN VSTM2L WIPF3 WIPI1 ZBTB38 ZBTB7C ZMAT4 ZNF234 ZNF275 ZNF469 ZNF555 ZNF836 ZSWIM5
Column: pone.0136473.s005.docx-0-Gene_symbol
Caption: 500 most differentially expressed genes across the three studies is presented in S2 and **S3**  Top 500 differentially expressed genes with higher expression in CC.(DOCX)  Click here for additional data file

Genes (497): A2M ABCA6 ABHD5 ABTB1 ACKR5 ACP5 ACSL1 ACSS3 ADA2 ADAM8 ADAP2 ADGRE2 ADGRE3 AHR AHSP AIF1 AK7 AKR1B1 ALAS2 ALPL AMDHD1 ANKRD22 ANKRD33 ANPEP ANXA1 ANXA3 AOAH AOX1 APBB1IP APOA1 APOBEC3B APOBR APOC1 AQP9 ARHGAP15 ARHGAP25 ARHGAP30 ARHGAP45 ARHGAP9 ARHGDIB ARRB2 ARSL ASAH1 BASP1 BCL2A1 BCO2 BIN2 BST1 BTG2 BTK C16orf54 C1QA C1QB C1QC C1orf162 C5AR1 CA1 CAMP CARD16 CASP1 CAT CCBE1 CCDC85A CCL2 CCL4 CCL5 CCNL1 CCR1 CCR2 CCR5 CCR7 CD14 CD163 CD27 CD300A CD300LF CD33 CD36 CD3G CD48 CD5 CD52 CD53 CD69 CD74 CD86 CD93 CDC42EP4 CEBPA CFD CHST15 CHSY3 CITED1 CITED4 CLDN1 CLEC10A CLEC1B CLEC4A CLEC7A CMTM2 CMTM7 COL15A1 CORO1A CPPED1 CR1 CREG1 CRYL1 CSF2RA CSF3R CSK CSN1S1 CST7 CSTA CTBS CTSC CTSH CTSS CX3CR1 CXCL14 CXCL2 CXCL8 CXCR1 CXCR2 CYB5A CYBB CYRIA CYTH4 CYTIP DAPP1 DECR1 DENND2D DEPTOR DGAT2 DHRS9 DOCK11 DOCK8 DPEP2 DUSP1 DUSP2 DUSP6 EGR1 EGR2 EGR3 ELMO1 EMB ENPP2 ENPP3 ENTPD3 EPB41L4B EPB42 EPHX2 EPN3 ERP27 EVI2A EVI2B F13A1 FAM117A FBP1 FCAR FCER1A FCGR2A FCGR2B FCN1 FERMT3 FFAR2 FGD3 FGFBP2 FGG FGL2 FGR FLI1 FOS FOSB FPR1 FPR2 FPR3 FREM2 FYB1 GABRP GAMT GBP5 GCA GIMAP1 GIMAP2 GIMAP4 GIMAP6 GIMAP7 GIMAP8 GK5 GLT1D1 GLUL GM2A GMFG GMPR GNG2 GNPDA1 GNS GPR183 GPR65 GPR84 GRB14 GZMA GZMB GZMH GZMK H1-2 H2BC21 HACD4 HBEGF HBM HBQ1 HCAR3 HCK HCLS1 HCST HDC HEMGN HK3 HLA-DMA HLA-DMB HLA-DPA1 HLA-DPB1 HLA-DRA HLA-F HSD17B1 HVCN1 ICAM1 ICAM2 ICAM3 IER2 IFIT1 IFIT2 IGSF6 IL10RA IL12RB2 IL18 IL18RAP IL1B IL1RN IL2RB IL2RG IMPA2 INPP5D INSL3 IRAG1 IRAG2 IRF1 IRF8 ITGAL ITGAM ITGAX ITGB2 ITK ITLN1 ITPRIP JUNB KCNE3 KCNJ15 KCNJ2 KCNMA1 KLF2 KLF4 KLRB1 KRT1 KRT23 LALBA LAPTM5 LCK LCP1 LCP2 LDHD LEF1 LGALS2 LGMN LILRA2 LILRA3 LILRA5 LILRB1 LILRB2 LIPH LITAF LMO2 LPAR6 LPCAT3 LRG1 LRMDA LRP4 LRRC25 LRRK2 LSP1 LST1 LTA4H LTB LY86 LY96 LYL1 LYN LYVE1 MAFB MANSC1 MAP3K8 MCCC2 MCEMP1 MEI1 MEST MFNG MLKL MME MMP10 MMP9 MNDA MOCOS MPEG1 MRC1 MS4A4A MS4A6A MSR1 MTARC2 MX2 MXD1 MYLIP MYO1F NAMPT NCF2 NCF4 NCKAP1L NFAM1 NFE2 NFKBIZ NHERF1 NKG7 NLRP12 NLRP3 NOD2 NPY NR4A1 NR4A2 NRGN NTS OASL OGFRL1 OLFML2B OMA1 OSBPL6 OSM OSR2 OTUD1 P2RY13 P2RY8 PDE4B PDK4 PDZK1IP1 PGAP2 PGLYRP1 PHEX PI3 PIK3C2B PIK3CG PIM1 PLA2G7 PLAAT4 PLBD1 PLCB2 PLCG2 PLD2 PLEK PLEKHG3 PLTP PPBP PPL PPM1L PRAM1 PREX1 PRMT2IP PROK2 PSMB8 PSMB9 PSTPIP1 PTAFR PTGER4 PTGS2 PTPN6 PTPRC PYCARD PYGL QPCT QPRT RAB11FIP1 RAB37 RARRES2 RASAL3 RASSF5 RBP7 RCSD1 RGL4 RGS1 RGS18 RIPOR2 RNASE6 RNASET2 RNF144B RPA4 RUBCNL RUNX3 RXRA S100A12 S100A4 S100A8 S100A9 S100P S1PR4 SAMSN1 SASH3 SCPEP1 SECTM1 SELENBP1 SELL SERPINE1 SH2D3C SHC4 SIGLEC10 SKAP1 SLA SLAMF7 SLC16A6 SLC16A7 SLC25A37 SLC40A1 SLC43A2 SLC7A7 SLC9A9 SLCO2B1 SLFN11 SLPI SNX10 SOCS3 SORL1 SP110 SPI1 SPP1 SPRR3 SQOR SSH2 STAB1 STAT1 STAT4 STEAP4 STING1 STRADB STX11 SYK SYTL3 TAGAP TASL TBC1D10C TCL1A TEK TESC TGFBI TGFBR2 THBD TIPE2 TLR1 TLR2 TLR4 TLR8 TMEM154 TMEM71 TMEM91 TNF TNFAIP2 TNFAIP6 TNFRSF11B TNFRSF21 TNFSF10 TNFSF13B TNFSF14 TPCN1 TREM1 TRIB1 TRIM22 TRPC3 TSPAN8 UCP2 USP33 USP53 VAMP8 VAV1 VAV3 VCAM1 VNN1 VNN2 VSIG4 VSIR VSTM1 YPEL3 ZFP36
Column: pone.0136473.s004.docx-0-Gene_symbol
Caption: list of 500 most differentially expressed genes across the three studies is presented in **S2**  Top 500 differentially expressed genes with higher expression in GC.(DOCX)  Click here for additional data file

Genes (564): A2M ABTB1 ACE2 ACOXL ACP5 ACRBP ACSM5 ACTA1 ADAM8 ADAMTS4 ADAP2 ADGRE2 ADGRE3 ADGRG1 AHSP AIF1 ALAS2 ALKAL2 ALPK2 AMH ANKRD33 ANPEP ANXA1 ANXA3 AOAH APBA1 APBB1IP APOBEC3A APOBEC3B APOBR AQP9 ARG2 ARHGAP15 ARHGAP25 ARHGAP27 ARHGAP30 ARHGAP45 ARHGAP6 ARHGAP9 ARHGDIB ARRB2 BCL2A1 BEX1 BIN2 BLVRB BMPER BST1 BTG2 BTK BTNL8 BUB1 C16orf54 C1orf141 C1orf162 C2CD4B C5AR1 CA1 CACNA1C CAMP CARD16 CARD9 CASP1 CBLN1 CCDC3 CCDC88B CCL2 CCL3 CCL3L3 CCL4 CCL5 CCN4 CCR1 CCR2 CCR5 CCR7 CD14 CD163 CD2 CD200 CD247 CD27 CD300A CD300LF CD33 CD36 CD37 CD3G CD48 CD5 CD52 CD53 CD6 CD74 CD86 CD8A CD93 CDH11 CEBPA CFD CHGA CHGB CHST15 CIB4 CILP CLEC10A CLEC4A CLEC4D CLEC7A CLMP CLSTN2 CMKLR1 CMTM2 COL6A2 CORO1A CORO2A CPVL CREB5 CRHBP CRYAA CSF2RA CSF3R CST7 CSTA CTSK CX3CR1 CXCL2 CXCL8 CXCR1 CXCR2 CYBB CYP19A1 CYTH4 CYTIP DAPK2 DAPL1 DAPP1 DCLK1 DEFA3 DHH DLX5 DMTN DNM3 DOCK11 DOCK8 DOK3 DOK5 DPEP2 DPYSL4 DUOXA2 DUSP2 DUSP6 DYSF E2F7 EGR2 ELMOD3 EMB ENTREP2 EPB42 EPHB1 EVI2A EVI2B F13A1 F3 FABP3 FAM110C FAM181A FBRS FCAR FCER1A FCGR2A FCGR2B FCGR2C FCN1 FERMT3 FFAR2 FGD3 FGF11 FGG FGL2 FGR FLI1 FLRT3 FN1 FOLR3 FOS FOSB FOXG1 FPR2 FPR3 FYB1 GABBR2 GABRP GAL GAP43 GBP5 GCA GDF6 GIMAP1 GIMAP2 GIMAP4 GIMAP5 GIMAP6 GIMAP7 GIMAP8 GJA5 GLT1D1 GMFG GMPR GNLY GPNMB GPR158 GPR179 GPR183 GPR65 GPR88 GPRC5B GPSM3 GRIK3 GSTA5 GSTM3 GYPC GZMA GZMB GZMH GZMK HBA2 HBEGF HBM HBQ1 HCAR3 HCK HCLS1 HCST HEMGN HIGD2B HK3 HLA-DMA HLA-DMB HLA-DPA1 HLA-DPB1 HLA-DQA1 HLA-DQA2 HLA-DRA HLA-F HMBOX1 HSH2D HSPA6 HTRA1 ICAM2 ICAM3 IER2 IFI30 IFIT1 IFIT1B IFIT2 IGFBP5 IGSF6 IHH IKZF1 IL10RA IL16 IL18RAP IL1B IL1R2 IL1RN IL2RB IL2RG IL6R INPP5D IRAG1 IRAG2 IRF1 IRF8 ISM1 ITGA1 ITGAL ITGAM ITGAX ITGB2 ITLN1 JAML KCNE3 KCNJ15 KCNJ2 KCNK3 KCNQ3 KCNT1 KIR2DL4 KLF2 KLRB1 KRT1 KRT23 KRTAP13-1 KRTAP13-2 LAIR1 LALBA LAMP5 LAPTM5 LAT2 LCK LCP1 LCP2 LEFTY2 LFNG LGALS2 LGR6 LILRA2 LILRA3 LILRA4 LILRA5 LILRA6 LILRB1 LILRB2 LILRB3 LILRB4 LIMS2 LITAF LMO2 LRAT LRG1 LRRC25 LRRK2 LSP1 LST1 LTB LTBP1 LY96 LYL1 LYN MAFB MAGED4B MAP2K3 MAP3K8 MBP MCAM MCEMP1 MDFI MEI1 MFNG MGAM MILR1 MIMS2 MME MMP25 MMP9 MNDA MPEG1 MPZL3 MRC1 MS4A4A MS4A6A MS4A7 MX2 MXD1 MYLIP MYO1F NAMPT NCF1 NCF2 NCF4 NCKAP1L NFAM1 NFE2 NFKBIZ NHSL2 NKG7 NKX1-2 NLRC3 NLRC4 NLRP12 NLRP3 NOD2 NOS2 NPC1L1 NPL NRGN NTS NUAK2 NUDT10 OASL OLFML2B OSM OTOA P2RY13 P2RY8 PAGE2B PARVG PCK1 PCYT1B PDE4B PDE5A PDLIM3 PDZD2 PDZK1IP1 PECAM1 PGA3 PGLYRP1 PI3 PIK3CD PIK3CG PLAC8 PLBD1 PLCB2 PLCG2 PLCXD3 PLEK PLEKHG3 PLOD2 PNCK POU2F2 PPBP PPP1R14C PRAM1 PRB1 PRB2 PRB3 PRB4 PRDM15 PREX1 PRKCB PROK2 PRR5 PSD3 PSTPIP1 PTAFR PTGER4 PTHLH PTPN6 PTPRC PTPRJ PYCARD RAB11FIP1 RAB37 RAB6B RAC2 RASAL3 RASGRP2 RASSF5 RBP7 RCSD1 RGCC RGL4 RGS1 RGS18 RGS19 RHOBTB3 RIN3 RIPOR2 RNASE6 RNASET2 RNF144B RSAD2 RTN4RL1 RUBCNL RUNX3 RYR2 S100A12 S100A4 S100P S1PR4 SAMSN1 SASH3 SCG2 SCIMP SCML4 SEC14L3 SECTM1 SELL SELPLG SEMA3A SEMA4D SEMA5B SERPINA3 SERPINA5 SERPING1 SH2D3C SIGLEC10 SIGLEC14 SIRPG SKAP1 SLA SLAMF7 SLC11A1 SLC15A1 SLC28A3 SLC2A1 SLC43A2 SLC4A1 SLC7A7 SLC8A1 SLCO2B1 SLFN11 SLPI SMAD6 SMIM5 SMOC2 SNCA SNX10 SORL1 SPI1 SPON2 SQOR SRMS SSH2 ST6GAL1 ST6GAL2 ST8SIA4 STAB1 STEAP4 STPG3 SUSD4 SYK SYNDIG1 SYNE3 TAC3 TAGAP TASL TBC1D10C TCL1A TENT5C TESC TFAP2A TGFBI TGFBR2 THBD TIPE2 TLR1 TLR2 TLR4 TLR8 TMC8 TMEM114 TMEM132C TMEM154 TMEM71 TNC TNF TNFAIP2 TNFAIP6 TNFRSF8 TNFSF10 TNFSF13 TNFSF13B TNFSF14 TNRC18 TRAF3IP3 TREM1 TRIM58 TTBK1 ULBP1 VAMP8 VAV1 VAV3 VNN1 VNN2 VSIR VSTM1 VWA1 VWC2 WDFY4 WIPF1 WNT3A YPEL3 ZNF235
Column: pone.0136473.s003.doc-0-Gene_symbol
Caption: GC and CC, respectively. The full list of differentially expressed genes is represented in **S1 Table**  Full list of differentially expressed genes between GC and CC.(DOC)  Click here for additional data file

Paper: PMC4552299
